Paper: PMC9478740
Gene lists read by software from the paper's tables and supplementary files (Rummagene). Names were converted to human gene symbols, whatever the organism studied; row order is not kept.

Column: Table2.XLSX-Sheet1-Unnamed_1
Caption: Click here for additional data file
Genes (19): AAAS, ADD1, APOH, B2M, BTLA, CCL16, CCL5, CD2, CD40, CXCL10, DDX4, GPR146, HLA-E, IDO1, MKI67, POLD3, PRF1, VIM, VSIR

Column: Table2.XLSX-Sheet1-Unnamed_2
Caption: Click here for additional data file
Genes (17): AIFM3, APP, CD19, CD226, CD274, CD58, CDH2, DNA2, GZMA, HLA-A, IFIT1, LAG3, NDC80, PLAT, SELP, TPO, VSIR

Column: Table2.XLSX-Sheet1-Unnamed_3
Caption: Click here for additional data file
Genes (18): ADA, AHR, ANKH, CCND1, CCND2, CD160, CD27, CD70, CD8B, CTLA4, FEN1, FOXC2, HLA-C, IFIT2, LGALS9, NUF2, TAP1, TGFBR2

Column: Table2.XLSX-Sheet1-Unnamed_4
Caption: Click here for additional data file
Genes (15): ADCY6, ANXA1, CD244, CD28, COL3A1, CXCL10, CXCL2, ICOSLG, IFIT3, LGMN, PDCD1LG2, POLA2, PTTG1, SNAI1, TNFRSF9

Column: Table2.XLSX-Sheet1-Unnamed_5
Caption: Click here for additional data file
Genes (16): ADRM1, APP, CCL14, CD274, CD40LG, COL5A2, CXCL13, HLA-DQB1, ICOS, IRF7, NECTIN3, PLAUR, RNASEH1, RRM2, SLAMF1, SNAI2

Column: Table2.XLSX-Sheet1-Unnamed_6
Caption: Click here for additional data file
Genes (15): AGO4, AIM2, ATF3, BIRC5, CD80, CTLA4, CXCL6, CXCL9, HLA-DQB2, ICOS, ISG20, RPA4, TGFBR3, TNFSF14, TWIST1

Column: Table2.XLSX-Sheet1-Unnamed_7
Caption: Click here for additional data file
Genes (15): AK1, AVPR1A, CCNB1, FGFR1, FN1, GNLY, HAVCR2, HLA-DQA2, IL11RA, LIG1, MMP7, MX1, PDCD1LG2, SLAMF1, TNFSF15

Column: Table2.XLSX-Sheet1-Unnamed_8
Caption: Click here for additional data file
Genes (14): AK3, BAX, CCL11, FSTL1, GZMB, HLA-DQA1, ICAM1, ITGB6, LAG3, MCM2, MX2, TIGIT, TNFRSF18, TNFSF18

Column: Table2.XLSX-Sheet1-Unnamed_9
Caption: Click here for additional data file
Genes (14): ALYREF, BCAP31, CD70, HLA-A, IFNG, IL4I1, ITGAV, LAIR1, MCM3, MMP2, MX2, RSAD2, TNFRSF25, TNFSF4

Column: Table2.XLSX-Sheet1-Unnamed_10
Caption: Click here for additional data file
Genes (15): APRT, BCL10, CDC20, CXCL9, HLA-DMA, IL12A, IL33, JAG1, MCM4, MMP3, TIGIT, TNFRSF4, TNFSF10, TNFSF8, TNFSF9

Column: Table2.XLSX-Sheet1-Unnamed_11
Caption: Click here for additional data file
Genes (13): ANXA1, ARL6IP1, BCL2L1, CXCL12, HLA-DOB, ICOSLG, IL12B, JAG2, MCM5, MMP9, TNFRSF8, TNFSF9, TYMS

Column: Table2.XLSX-Sheet1-Unnamed_12
Caption: Click here for additional data file
Genes (11): BCAM, BCL2L10, CXCL10, HLA-DRB1, IRF1, KCNJ8, KIR3DL1, MCM6, SOX10, TLR2, TNFRSF9

Column: Table2.XLSX-Sheet1-Unnamed_13
Caption: Click here for additional data file
Genes (10): BCAP31, BCL2L11, BMPER, CD86, HFE, LPL, MCM7, PLA2G2D, PRF1, TNFSF14

Column: Table2.XLSX-Sheet1-Unnamed_14
Caption: Click here for additional data file
Genes (10): BCL2L2, BMP8A, BOLA2, CDH1, HLA-B, ITGA2, LRPAP1, PCNA, PDCD1, STAT1

Column: Table2.XLSX-Sheet1-Unnamed_15
Caption: Click here for additional data file
Genes (10): BGN, BRF2, CXCL11, DSP, HLA-DRB5, LAIR1, LUM, MX1, POLE3, TBX21

Column: Table2.XLSX-Sheet1-Unnamed_16
Caption: Click here for additional data file
Genes (9): BID, CANT1, HLA-DOA, HMOX1, IL21R, MSX1, OCLN, POLA1, TNFRSF8

Column: Table2.XLSX-Sheet1-Unnamed_17
Caption: Click here for additional data file
Genes (8): BIK, CCNO, CD276, HLA-DPB1, IL17B, NRP1, POLD1, TNFSF15

Column: Table2.XLSX-Sheet1-Unnamed_18
Caption: Click here for additional data file
Genes (8): BIRC3, CDA, HLA-DRA, OLR1, POLD2, TIRAP, TNFRSF14, TNFRSF9

Column: Table2.XLSX-Sheet1-Unnamed_19
Caption: Click here for additional data file
Genes (7): BMF, CETN2, IDO2, IL33, ILF2, PDGFA, POLE

Column: Table2.XLSX-Sheet1-Unnamed_20
Caption: Click here for additional data file
Genes (7): BMP2, CD276, CLP1, CX3CR1, PF4, POLE2, PTGES

Column: Table2.XLSX-Sheet1-Unnamed_21
Caption: Click here for additional data file
Genes (8): BNIP3L, CCR8, CD40, CMPK2, HLA-F, PGLYRP1, PRIM1, TNFRSF12A

Column: Table2.XLSX-Sheet1-Unnamed_22
Caption: Click here for additional data file
Genes (8): BRCA1, COX17, HLA-G, POSTN, PRIM2, SCARB1, TNFRSF4, TNFSF12

Column: Table2.XLSX-Sheet1-Unnamed_23
Caption: Click here for additional data file
Genes (8): BTG2, CD14, CSF3, CSTF3, HLA-DMB, POLE4, PRG2, TNFSF14

Column: Table2.XLSX-Sheet1-Unnamed_24
Caption: Click here for additional data file
Genes (8): BLNK, BTG3, DAD1, HHLA2, HLA-DPA1, POLD4, PTK2, TNFSF4

Column: Table2.XLSX-Sheet1-Unnamed_25
Caption: Click here for additional data file
Genes (7): BMP3, CASP1, CD244, DCTN4, IFIT3, RFC1, S100A4

Column: Table2.XLSX-Sheet1-Unnamed_26
Caption: Click here for additional data file
Genes (7): CASP2, CD274, CX3CL1, DDB1, RETNLB, RFC2, SERPINA5

Column: Table2.XLSX-Sheet1-Unnamed_27
Caption: Click here for additional data file
Genes (7): BMP5, CASP3, DDB2, HAVCR2, IFIT2, RFC3, SLCO2A1

Column: Table2.XLSX-Sheet1-Unnamed_28
Caption: Click here for additional data file
Genes (7): CASP4, CD27, CXCR2, DGCR8, ISG15, RFC4, SPP1

Column: Table2.XLSX-Sheet1-Unnamed_29
Caption: Click here for additional data file
Genes (7): BTLA, CASP6, DGUOK, OAS2, RFC5, STC1, TNFRSF10D

Column: Table2.XLSX-Sheet1-Unnamed_30
Caption: Click here for additional data file
Genes (7): BMP2, CASP7, DUT, LGALS9, REL, RPA1, THBD

Column: Table2.XLSX-Sheet1-Unnamed_31
Caption: Click here for additional data file
Genes (7): CASP8, CXCL14, EDF1, OAS3, RPA2, TIMP1, TMIGD2

Column: Table2.XLSX-Sheet1-Unnamed_32
Caption: Click here for additional data file
Genes (7): CASP9, CCL28, CD28, CD44, EIF1B, RPA3, TNFRSF21

Column: Table2.XLSX-Sheet1-Unnamed_33
Caption: Click here for additional data file
Genes (7): CAV1, CD48, CXCL3, ELL, PPARG, SSBP1, VAV2

Column: Table2.XLSX-Sheet1-Unnamed_34
Caption: Click here for additional data file
Genes (7): BMP6, BST2, CCNA1, ELOA, RNASEH2B, TNFRSF25, VCAN

Column: Table2.XLSX-Sheet1-Unnamed_35
Caption: Click here for additional data file
Genes (7): CCL21, CCND1, CD40LG, ERCC1, OAS1, RNASEH2C, VEGFA

Column: Table2.XLSX-Sheet1-Unnamed_36
Caption: Click here for additional data file
Genes (6): ADORA2A, CCND2, CXCL9, ERCC2, NOX1, VTN

Column: Table2.XLSX-Sheet1-Unnamed_37
Caption: Click here for additional data file
Genes (5): CCL23, CD14, ERCC3, PLA2G2A, VTCN1

Column: Table2.XLSX-Sheet1-Unnamed_38
Caption: Click here for additional data file
Genes (5): CD160, CD2, ERCC4, IFIT1, IL6

Column: Table2.XLSX-Sheet1-Unnamed_39
Caption: Click here for additional data file
Genes (5): CD38, CD44, ERCC5, IFITM3, TNFRSF18

Column: Table2.XLSX-Sheet1-Unnamed_40
Caption: Click here for additional data file
Genes (5): CD44, ERCC8, IL17RD, IL1RN, TNFSF18

Column: Table1.XLSX-Sheet1-Supplementary_Table1_Amino_acid_metabolism-related_gene_from_the_Molecular_Signature_Database_v7_5_MSigDB
Caption: Click here for additional data file
Genes (40): AASS, ACAT1, ALDH18A1, ARG2, ASNS, BCAT1, BCKDHB, CHDH, CPS1, DCT, DLD, FOLH1, HAL, HSD17B10, IYD, KARS1, MCCC1, MRI1, NAALAD2, NDUFAB1, OAT, OTC, PSMA4, PSMB1, PSMC4, PSMC5, PSME4, RPL18, RPL26L1, RPL31, RPL6, RPLP0, RPS20, RPS5, SARS1, SLC25A13, SLC44A1, SLC6A7, SMOX, TYR

Column: Table1.XLSX-Sheet1-Unnamed_1
Caption: Click here for additional data file
Genes (40): AHCY, BCAT2, BCKDK, CKM, CRYM, FAH, GCAT, GCDH, GSR, GSTZ1, HAO1, IL4I1, MTAP, OAZ1, OCA2, PHGDH, PRODH, PSMA3, PSMA6, PSMA7, PSMB5, PSMC1, PSMC6, PSMD10, PSMD5, PSMD7, PSMD8, PSME1, PSME2, PYCR3, RPL18A, RPL3, RPS16, RPS18, RPS19, SLC25A15, SLC5A5, SLC7A5, SMS, TXN2

Column: Table1.XLSX-Sheet1-Unnamed_2
Caption: Click here for additional data file
Genes (40): AADAT, AGMAT, AGXT2, AIMP2, ASPA, CTH, DAO, DARS1, ETHE1, GLS, HGD, HIBADH, KMO, KYNU, MTR, ODC1, OGDH, PDHX, PSMA2, PSMD11, PSMD14, PSMD3, PSMD9, RARS1, RPL19, RPL22, RPL24, RPL28, RPL34, RPS12, RPS13, RPS15, RPS25, SEPSECS, SERINC1, SLC25A12, SLC6A12, SRM, TPO, TYRP1

Column: Table1.XLSX-Sheet1-Unnamed_3
Caption: Click here for additional data file
Genes (40): AANAT, ALDH6A1, AMD1, ARG1, ASL, ASS1, BBOX1, CDO1, CKMT2, DBH, DLST, ECHS1, EEF1E1, GAMT, GNMT, GOT1, GOT2, IDO1, IVD, LIAS, MPST, MTRR, PSMA1, PSMB2, PSME3, PSMF1, RPL21, RPL23, RPL27, RPL36, RPL5, RPS10, RPS4Y1, SARDH, SAT1, SEM1, SLC25A2, SLC6A8, TPH1, TST

Column: Table1.XLSX-Sheet1-Unnamed_4
Caption: Click here for additional data file
Genes (40): AMDHD1, BHMT2, CGA, CSAD, DBT, DDC, DMGDH, DUOX1, DUOX2, EEFSEC, EPRS1, GCSH, GLS2, GLUL, GRHPR, HDC, KYAT3, LARS1, MCCC2, PAPSS1, PDHA1, PSAT1, PSMB7, RIDA, RPL35, RPL3L, RPLP1, RPS15A, RPS2, RPS24, RPS6, SCLY, SDS, SDSL, SERINC3, SLC6A11, SQOR, SUOX, TPH2, TSHB

Column: Table1.XLSX-Sheet1-Unnamed_5
Caption: Click here for additional data file
Genes (40): ACAD8, ACMSD, ALDH9A1, AMT, APIP, AUH, AZIN1, AZIN2, BHMT, DLAT, ENOPH1, FAU, GADL1, GLUD1, HNMT, LIPT1, MAT1A, NMRAL1, OAZ3, PAOX, PNMT, PSMA5, PSMA8, PSMB6, PSPH, PYCR2, QDPR, RPL10, RPL11, RPL13A, RPL32, RPL37, RPL7, RPL7A, RPS11, RPS27A, RPS3, RPS3A, RPS8, TDO2

Column: Table1.XLSX-Sheet1-Unnamed_6
Caption: Click here for additional data file
Genes (40): AIMP1, ALDH4A1, ALDH7A1, ASPG, ASRGL1, CARNMT1, CBS, CKB, FTCD, GPT2, HAAO, HPD, MARS1, NAGS, NNMT, PCBD1, PDHA2, PPM1K, PSMB4, PSMC2, PSMC3, PSMD4, PSMD6, RIMKLB, RPL10L, RPL13, RPL22L1, RPL26, RPL27A, RPL29, RPL30, RPL36AL, RPL39L, RPL8, RPL9, RPS14, SERINC5, SLC25A44, SLC45A2, UROC1

Column: Table1.XLSX-Sheet1-Unnamed_7
Caption: Click here for additional data file
Genes (40): ADI1, ADO, AGXT, CARNS1, DHTKD1, GATM, GLDC, GLUD2, GPT, KYAT1, LIPT2, NQO1, OAZ2, PAH, PDHB, PHYKPL, PIPOX, PSMD1, PSMD2, PSTK, PXMP2, QARS1, RIMKLA, RPL15, RPL38, RPL4, RPLP2, RPS17, RPS21, RPS27, RPS7, RPS9, RPSA, SEPHS2, SERINC2, SHMT1, SLC36A4, SLC3A2, SRR, TH

Column: Table1.XLSX-Sheet1-Unnamed_8
Caption: Click here for additional data file
Genes (40): ACADSB, AFMID, ASMT, ASPNAT, DDO, DIO1, DIO2, DIO3, HIBCH, HYKK, IARS1, IDO2, PAPSS2, PSMB10, PSMB11, PSMB8, PSMD12, PSMD13, PYCR1, RPL10A, RPL12, RPL14, RPL23A, RPL35A, RPL37A, RPL39, RPS23, RPS26, RPS27L, RPS29, RPS4X, SECISBP2, SERINC4, SLC25A10, SLC25A21, TAT, TMLHE, TSTD1, TXNRD1, UBA52

Column: Table1.XLSX-Sheet1-Unnamed_9
Caption: Click here for additional data file
Genes (13): BCKDHA, CKMT1A, CKMT1B, HOGA1, INMT, PRODH2, PSMB3, PSMB9, RPL17, RPL36A, RPL41, RPS28, RPS4Y2
